Paper: PMC8938323
Source: Rummagene, which extracts columns of genes from supplementary tables. Genes are given as human symbols even where the study used another organism, and not in the table's order.

Column: mmc4.xlsx-Negative_miRNA-mRNA_1809-Unnamed_1
Caption: Supplemental Table S4List of miRNA-mRNA and miRNA-mRNA-protein pairs with negative correlation
Genes (916): NAPB, HSPA5, OSBPL2, PPIH, COPZ1, SERTAD2, SAYSD1, ASB5, CD163, ENTPD6, SORBS1, EIF4E, SERINC1, SECISBP2, MMP14, JAK2, PPP1R15A, ALDH7A1, WDR53, ACOT1, TNNI1, KRAS, PHAF1, PHKG1, CDC73, CAMTA2, BIRC6, KMT2A, TNNT2, BCKDHA, PHPT1, WDTC1, KCNK13, LPL, RANBP3, TTC32, DERA, NPNT, PPP2R5E, NHERF2, PIP4K2A, SUSD2, FEZ2, HK1, PSMD1, ZBED4, ACVR1, DMD, LAPTM4A, PHF20L1, MTMR4, ATP6V1A, KAT14, CALR, PRKG1, MRPL30, USP53, SET, VMA12, CDC42EP3, RNF14, IDH3G, NAGA, CHIC2, TATDN3, IPO4, OTULIN, YPEL1, TTN, NSMAF, ERH, PLEKHA3, SYNRG, EMILIN2, UPF3B, SNX11, AFF1, TRIM3, PRICKLE1, RFXAP, PPP1R3A, RIOK3, CTSC, YEATS4, PAICS, NFIX, UCHL5, MAD1L1, EEF2, CREBZF, WDR77, SLC1A4, SEC16A, NCALD, PANK1, IP6K2, PPT1, BRIX1, ARFGAP3, GYS1, AUTS2, BAX, USP6NL, NOLC1, RARS2, SAMD4A, TWNK, LRIG1, EFEMP2, UBE2E1, MAPKAPK3, HMCN1, NEB, HSPB3, OCRL, SON, DYRK2, BOLA3, DORIP1, C5orf15, EDF1, TYSND1, SLC35E4, CMYA5, AGFG1, PRPF19, GOSR1, LIMA1, KANK1, THOC1, VPS54, ANAPC2, ZNF512B, PHYH, AMIGO1, HERC2, GPATCH1, ETV6, CLK4, NNT, ASAH1, ANGPTL4, TNNI3, TP53INP1, TBCK, POLR1B, MIA3, TMTC3, FASTKD3, DYRK1A, RHOQ, RAB35, FAM135A, GRN, CAB39, HNRNPL, RAB33B, HNRNPD, DCAF7, CLCN3, ZNF318, FSAF1, ASH1L, MMAA, POLR1E, MARCHF6, IGFN1, DDAH1, DST, LMF2, PREPL, PROS1, ZEB1, SPRYD7, MTO1, ANKRD1, PEDS1, PSME3, AMFR, NDUFAF1, ATP6AP2, SPTAN1, MTSS1, INPP5B, TRMT61B, ELOVL4, SNAPC2, ACSL1, FLNC, SMPDL3A, MAPKAPK5, MT-CO2, CEP104, NIPA2, ITIH6, CPN1, KIAA0753, UBXN8, TXLNB, ELP1, REEP1, RIN2, FABP7, STX4, ALKBH8, RPP40, GFOD2, FNBP4, PRMT9, MAPT, WASHC4, ABCB10, PSIP1, FAXDC2, IFT20, PRMT5, PDF, VAPB, TENT5A, SEPHS2, RWDD1, TTC27, RPN2, THOP1, GIMAP4, USP47, PGM2L1, NDST2, FUCA1, MYH15, NKTR, TEX2, MYBPH, LIX1L, SF3B1, PIR, XIRP2, ZFYVE26, RABEP2, AP1S2, TXNL4A, PRP4K, MAT2A, CA4, DLC1, PPM1L, HIPK1, FTSJ1, MMP9, STK40, POLR3D, CD9, ZNF438, SNAPC4, STEAP4, HSPG2, GUK1, PINK1, TMUB2, DES, BHLHE40, PKP4, PAQR3, CCNI, CBX7, AIG1, R3HDM4, CACNG1, METTL21C, GUF1, SRSF11, NAA30, MYCBP2, SHD, HECTD1, FAM107A, RFX7, NLRP12, EXD3, ZBTB44, PET100, ACBD3, FLNA, POGZ, SLC16A6, RAP1A, PGD, GIMAP2, RRP1B, PRKAR1A, DEPTOR, PIK3R6, LMTK2, STAM2, AADAT, ZEB2, CDC42, DDX19B, PIK3R1, CYP7A1, STMP1, ERAP1, PLEC, TOR1AIP1, DAG1, CHCHD2, WLS, WDR43, SLC43A2, EYA1, COXFA4L3, RILP, HDAC7, ABTB2, WDR74, LIPT1, SLC38A3, RBMS2, AP1S1, RAB34, NOP58, MAN2B1, RAPSN, NUP155, JPH1, THSD1, SRSF4, BAD, TARS3, SMARCC2, HTATIP2, SF1, CXCR4, C9orf78, CDH13, DUSP29, GRPEL2, SCARB2, TRIB3, A2M, CFL2, ECE1, TMEM134, PRDM2, RASSF3, GANAB, ARHGEF11, ELOC, DENND4A, SF3A1, C17orf75, FCHSD2, RCAN1, MRPL35, BAG1, H2AZ1, SIKE1, ABCA1, KLF15, SNAP29, DNAJB12, RWDD4, HECA, ZMAT2, CSTF2, ARL2, NUAK1, RABGAP1L, VPS37A, TNC, UBASH3B, CEBPG, OTUD3, FBXL3, JAM3, KDM6A, UGT2A1, CLTC, RNF13, GOLGB1, CRY2, CAD, DNMBP, HERC1, LONRF3, KLHL30, SRCAP, CFLAR, DDB1, STX7, MAFF, PPP5C, CDKN1B, HADHB, CPEB3, AKAP12, DCTN3, RNF144B, PFN2, SMAD6, PARP10, MRPL47, AGA, NMRK2, COA8, USF1, GABARAP, MRPL3, COL15A1, EHBP1L1, ATG10, ARL5B, ZNG1B, ZFAND5, EP300, GCN1, KMT2C, GBE1, ERMP1, WDR13, ARG2, NDUFS1, ATP13A1, TOB1, PDAP1, MAST2, ABHD16A, EPAS1, CERS1, MBD3, KAT6B, UQCRC2, TET2, AFG1L, SEC24C, NDUFAF2, ZNF646, WBP1L, PDCD11, SRSF6, ACADM, ZBTB11, CYC1, KIAA1217, SLC27A1, PCF11, SAR1B, PNRC1, DDIT3, LBH, SH3BP5L, MYH7B, PRKAG1, VPS37D, BYSL, MATR3, CD44, PLP2, SDC4, MXD1, SLC4A4, ST6GALNAC6, MORC3, CENATAC, MAP4, ISCU, FBXO11, DSE, RASA3, HMGB1, ACVR2A, ADNP, SMOX, XPNPEP3, CERK, IRF1, ZNF462, TLNRD1, FAM217B, CDC42BPB, ERC1, ATF5, SLC25A11, RAP1GAP2, IGFBP1, MARCHF7, MROH1, NADSYN1, USP42, FOXK2, IARS2, PPP1R21, HACD1, PPIL1, GAREM2, MBP, RNF122, DOT1L, ARPC4, FRY, INPP4A, CEP95, PABIR2, RBSN, BET1, CIRSR, NRIP1, MEIS1, TSPAN5, UQCC5, CBX1, NUP153, USP2, SNX4, EIF2B3, KDM4A, SDHAF4, BAZ2A, GCSH, LBR, NT5C2, FKRP, ANKLE2, PTP4A3, ASNS, ZFAND1, NELFCD, PIGC, MRPL55, XYLT1, CYB5A, AKAP13, GTF2A2, GAB3, ACAP2, CHERP, TXN2, NEDD4L, FKBP9, CNP, RAB22A, FADD, CSRNP1, GNG5, BLM, ANAPC16, RNF213, ABHD4, G3BP1, TIMM17A, ARHGAP32, TNFAIP3, FBXO6, SUCLA2, LYRM7, SETD1A, SYNE2, THAP12, WDR36, MCC, CCN1, ETFDH, NUDT12, ART1, DHX30, COMMD10, CPNE3, CCL3, ZDHHC18, FYCO1, DENND2B, AKAP9, CTNNA2, PLEKHN1, TIMP2, SH3TC2, OLFM4, BNIP1, TRIM55, HIC1, TSN, RABGGTB, RINT1, SSBP3, SRP19, STBD1, PEPD, MAD2L2, KCTD2, AHNAK, VCL, TCF20, RBM10, PI4KA, PXK, TRIM35, CSTF3, PNPT1, ZDHHC17, TSPAN3, LARS1, SPRY2, ELOF1, GYG1, SMG6, VPS28, NFE2L1, PKIA, PHRF1, DNAJB1, HEMK2, SGSH, TM4SF1, ATE1, CCDC137, DNAJC12, STRN3, MYOM2, PLXNA4, C10orf71, PSMA6, SRPK3, MITF, CORO1C, PRRG1, SLC35A1, WDR31, HUWE1, MBIP, NPRL2, DLG5, RGS5, CFAP410, MMP13, ALPK1, ARHGAP35, SOD2, C4BPA, USP25, ARMC2, DTWD2, POLR2A, ENSA, STK11IP, DESI1, ST3GAL2, ARRDC3, NDUFV1, TNKS, CUEDC1, TNPO3, CELA2A, SLC2A1, GALT, AGL, DMRT2, RABIF, OTUD1, PMS2, ANXA6, TACC2, SLC19A1, CDH5, DHX38, KRT19, UXT, TTC31, MRGBP, STX5, LGALS8, EAPP, FLOT2, NLRC3, UCKL1, UBE2G2, CCP110, ATG4C, ATOX1, OSBPL3, TECR, PPARA, LPGAT1, ABCE1, DYNLRB2, GMFB, WDR1, FGA, L2HGDH, PAXBP1, SCN4B, MSL1, BNIP3L, DZIP3, ZC3H11A, FRYL, SMTNL2, GORASP2, HHATL, TEAD3, MEF2C, FNBP1, RALA, DDX47, RGS4, STX16, C1GALT1C1, TACC1, UBE2E3, TOM1L2, PPP1R9A, GBP1, FAH, APOC1, EGLN3, SH2D4A, PCYOX1, AP2B1, SLC37A4, CUL5, BSCL2, PLPP1, KMT2D, BOC, PARG, LMO7, FDX1, MBNL3, ABCC5, HSPB8, FASTKD2, CPT1A, ARPIN, CRIP1, MCCC2, ITGA5, ANKRD12, SLC25A4, MAP1S, SYMPK, TLE5, POLR1C, NTN1, ARK2N, SBNO2, P2RX5, MACROH2A2, PDCL, GSN, RAC1, NEK9, IRF2, RPGR, RICTOR, COP1, ANAPC1, UTRN, CYLD, HMG20B, SLK, ATP2B4, DDX39B, SPTLC1, SREK1, TRAPPC3, PAN2, AFF4, GALM, PSMD8, C11orf96, TFRC, SMARCD3, DCAF4, PLEKHA7, CCDC136, TNRC6A, LIN37, CHPF2, MOB1B, NADK, PACS2, USP49, ANXA11, CKMT2, GTPBP1, DUSP23, EIF4B, CTDSP2, MTHFS, HIGD1C, SMIM11, NUP214, MON2, SLC25A22, NEU3, CDC42EP1, SLF2, ATF3, ALKBH1, EIF4EBP2, KCNJ12, PDE1A, FAM222B, DDX24, MAFK, APOOL, PTPN11, KIF3B, SNRK, CCT7, MAST4, SMIM20, PRSS23, UGP2, PIGS, GABARAPL1, EHD1, SMIM30, PRELID3B, ORC4, ACVR1B, IFITM3, B3GALT6, RNF34, FCF1, QSER1, DAGLB, CNIH4, MFF, PPIP5K2, PSAP, USF3, FNIP1, HPRT1, PPP2R1A, DHX36, CSNK1A1, NATD1, RRM2B, PLXNA2, DNAJC13, PLEKHM2, KCNJ2, SLC25A5, ANKRD11, NKAPD1, SLC5A6, GADD45A, UBE2K, PTP4A1, MYLK4, LRP12, TUBGCP4, WWP2, CCDC141, TCEA3, EIF4A2, COG8, PSMD2, SSH2, EMILIN3, CETN1, ANKRD9, WIPF3, TTC14, HDAC11, TOP1, LAMTOR3, GNPDA2, GCLC, MDH1, DHX8, CCR1, LATS2, ST8SIA5, FOCAD, MCTS1, RBM26, CREM, PPIP5K1, SIK2, AOPEP, MTREX, GHR, PPOX, CDK10, VPS13D, COL6A3, BTBD9, COL12A1, RND3, SPPL3, SNTA1, TTI1, PRPF39, SHLD2, ARHGAP12, SSRP1, HERC4, NEK7, PDHA1, RDH12, TMEM203, SCPEP1, NUP88, CINP, TTC7B, PPP1R10, HSD17B2, SLC15A2, RFLNA, PLEKHG1, PHC3, ZBTB14, RRP36, HRAS, KANSL1
